Source: Rummagene, which extracts columns of genes from supplementary tables. Genes are given as human symbols even where the study used another organism, and not in the table's order.

Genes (2398): AACS, AAGAB, AAMP, ABCA9, ABCC1, ABCF1, ABHD12, ABHD5, ABI3, ABLIM1, ABR, ABRACL, ABTB1, ACACA, ACAP1, ACBD5, ACD, ACER3, ACIN1, ACKR3, ACLY, ACOD1, ACOT7, ACP5, ACSL1, ACTA2, ACTB, ACTG1, ACTN1, ACTR1A, ACTR3, ADAM15, ADAM8, ADAMTS14, ADAP1, ADD3, ADGRE1, ADGRE5, ADGRG5, ADH5, ADIPOR1, ADIPOR2, ADISSP, ADK, ADORA2A, ADPGK, ADRB2, ADSS1, AGGF1, AGTRAP, AHNAK, AIMP1, AK8, AKAP13, AKNA, AKR1A1, AKR1B1, AKT1, ALCAM, ALDH2, ALDH3B1, ALKBH1, ALOX15, ALOX5, ALOX5AP, ANAPC11, ANAPC13, ANAPC5, ANKH, ANKRD10, ANKRD12, ANKRD33B, ANP32E, ANTXR2, ANXA1, ANXA11, ANXA2, ANXA3, ANXA4, ANXA5, ANXA6, ANXA7, AOAH, AP1S1, AP1S2, AP2M1, AP2S1, APC, APH1A, APLP2, APOBEC1, APOBEC3H, APOBR, APOE, APP, ARAP3, ARF1, ARF4, ARF5, ARF6, ARG1, ARG2, ARHGAP15, ARHGAP17, ARHGAP25, ARHGAP30, ARHGAP4, ARHGAP45, ARHGAP5, ARHGAP9, ARHGDIA, ARHGDIB, ARHGEF1, ARHGEF10L, ARHGEF6, ARID1A, ARID4B, ARID5A, ARL1, ARL11, ARL4C, ARL4D, ARL5C, ARL6IP1, ARL6IP4, ARL6IP5, ARPC1A, ARPC1B, ARPC2, ARPC3, ARPC4, ARPC5, ARPC5L, ARPP19, ARRB2, ARRDC4, ARSA, ARSB, AS3MT, ASAH1, ASPA, ASPH, ASPRV1, ASPSCR1, ASS1, ATF3, ATF4, ATF6B, ATF7IP, ATG101, ATG3, ATOX1, ATP13A1, ATP13A2, ATP1A1, ATP1A3, ATP1B1, ATP1B3, ATP2A1, ATP2A3, ATP2B1, ATP5F1A, ATP5F1B, ATP5F1C, ATP5F1D, ATP5F1E, ATP5IF1, ATP5MC2, ATP5MC3, ATP5ME, ATP5MF, ATP5PD, ATP5PF, ATP6AP2, ATP6V0B, ATP6V0C, ATP6V0E1, ATP6V1A, ATP6V1D, ATP6V1E1, ATP6V1G1, ATRAID, ATRIP, ATXN10, ATXN7L3B, AUP1, AVPI1, AZIN1, B2M, B3GNT5, B4GALNT1, BABAM1, BACH2, BAD, BAG3, BAIAP2, BANF1, BANK1, BATF3, BAX, BAZ2B, BBC3, BCAM, BCAP31, BCAR3, BCAS2, BCCIP, BCL11A, BCL11B, BCL2, BCL2L11, BCL7C, BCLAF1, BCR, BEX3, BHLHE40, BIN1, BIN2, BIN3, BIRC3, BLCAP, BLK, BLMH, BLNK, BLOC1S1, BLOC1S2, BLVRB, BMP2, BNIP2, BNIP3L, BORCS8, BPTF, BRD2, BRI3BP, BRK1, BSCL2, BSG, BST1, BST2, BTG1, BTG2, BTK, BZW1, BZW2, C11orf58, C11orf71, C12orf57, C18orf32, C19orf38, C1QA, C1QB, C1QC, C1orf162, C1orf174, C1orf198, C1orf54, C21orf91, C3, C3AR1, C5AR1, C6orf62, C6orf89, C9orf78, C9orf85, CA2, CA6, CACNA1E, CADM1, CALCOCO1, CALD1, CALM1, CALM2, CALM3, CALML4, CALR, CALU, CAMK1, CAMK4, CAMP, CANX, CAP1, CAPG, CAPNS1, CAPRIN1, CAPZB, CARD11, CARD19, CARHSP1, CARMIL1, CASP3, CASP6, CASS4, CAT, CBFA2T3, CBLB, CCAR1, CCDC107, CCDC12, CCDC50, CCDC59, CCDC88A, CCDC97, CCL2, CCL24, CCM2, CCND1, CCND2, CCND3, CCNI, CCNL1, CCNT1, CCPG1, CCR2, CCR5, CCR7, CCR9, CCRL2, CCT2, CCT3, CCT4, CCT5, CCT7, CCT8, CD101, CD14, CD164, CD177, CD180, CD19, CD2, CD200, CD22, CD24, CD247, CD27, CD28, CD300LB, CD300LG, CD302, CD36, CD37, CD38, CD3D, CD3E, CD3G, CD4, CD40, CD40LG, CD44, CD47, CD48, CD5, CD52, CD5L, CD6, CD63, CD69, CD7, CD72, CD74, CD79A, CD79B, CD81, CD82, CD83, CD84, CD86, CD8A, CD9, CD93, CD96, CDC25B, CDC37, CDC42, CDC42SE1, CDC42SE2, CDH1, CDIP1, CDK2AP2, CDK4, CDKN1A, CDKN1B, CDKN2D, CDT1, CEBPA, CEBPB, CEBPD, CEBPE, CELF2, CEP192, CERS2, CERS6, CFL1, CFLAR, CFP, CGNL1, CHCHD1, CHCHD10, CHCHD2, CHCHD3, CHD2, CHD3, CHI3L1, CHMP2A, CHMP4B, CHP1, CHRAC1, CHST12, CHST15, CHURC1, CIB1, CIITA, CIRBP, CISD1, CITED2, CITED4, CKAP4, CKB, CKS2, CLCF1, CLCN3, CLDND1, CLEC12A, CLEC1B, CLEC4D, CLEC4E, CLEC5A, CLEC9A, CLIC1, CLIC4, CLK1, CLK4, CLN3, CLN8, CLP1, CLTA, CMA1, CMKLR1, CMTM3, CMTM7, CNBP, CNDP2, CNIH1, CNIH4, CNN2, CNOT4, CNOT8, CNP, CNPY2, CNPY3, COA3, COA5, COLEC12, COMMD4, COMMD6, COMMD7, COMT, COP1, COPB1, COPE, COPS4, COPS6, COPZ1, COQ10B, COQ5, COQ9, CORO1A, CORO1B, CORO1C, CORO2A, COTL1, COX14, COX16, COX4I1, COX5A, COX6A1, COX6A2, COX6B1, COX6C, COX7A2, COX7A2L, COX7B, COX7C, COX8A, COXFA4, COXFA4L3, CPM, CPNE3, CPPED1, CPQ, CPSF6, CREB3, CREBRF, CREG1, CRELD2, CRIP1, CRISPLD2, CRLF2, CRLF3, CRTAP, CRYBG1, CRYL1, CSF1, CSF1R, CSF2RA, CSF3R, CSK, CSNK1G3, CSRNP1, CST7, CSTB, CTNNA1, CTNNBL1, CTSA, CTSB, CTSC, CTSD, CTSH, CTSO, CTSS, CTSW, CTSZ, CUTA, CUX1, CWC15, CXCL10, CXCL13, CXCL16, CXCR2, CXCR3, CXCR4, CXCR5, CXXC5, CYB561A3, CYB5A, CYB5R1, CYB5R3, CYB5R4, CYBA, CYBB, CYFIP1, CYFIP2, CYP27A1, CYP4F3, CYTH1, CYTH4, CYTIP, DAB2, DAD1, DAP, DAPK1, DAPL1, DAZAP2, DBI, DBNL, DCAF12, DCLRE1C, DCTN3, DCTN6, DCTPP1, DDIT4, DDOST, DDRGK1, DDX21, DDX24, DDX39B, DDX5, DDX50, DDX54, DDX6, DEF6, DEK, DENND4A, DERL1, DGAT1, DGAT2, DGKA, DGKD, DHRS3, DHRS9, DHX15, DHX9, DIAPH1, DLST, DMPK, DMXL2, DNAH8, DNAJA1, DNAJB1, DNAJB6, DNAJC10, DNAJC13, DNAJC15, DNAJC3, DNAJC7, DNPEP, DNTT, DOCK10, DOCK2, DOK2, DOK3, DPEP2, DPM3, DPY19L1, DPYSL3, DSTN, DTX2, DTX3, DUSP1, DUSP10, DUSP11, DUSP18, DUSP2, DUSP5, DUSP9, DYRK3, EBF1, EBI3, ECH1, ECM1, EDEM2, EDF1, EDNRB, EED, EEF1B2, EEF1D, EEF1G, EEF2, EEF2K, EEPD1, EFHD2, EFNB2, EGFR, EGLN2, EGR1, EGR2, EHBP1L1, EHD1, EHD4, EID1, EIF1, EIF2B1, EIF2S2, EIF2S3B, EIF3A, EIF3D, EIF3E, EIF3F, EIF3G, EIF3H, EIF3I, EIF3K, EIF3L, EIF3M, EIF4A1, EIF4A2, EIF4EBP1, EIF4G1, EIF4G2, EIF4H, EIF5B, ELF1, ELMO2, ELOB, ELOF1, ELOVL5, EMB, EMC10, EMC3, EMC6, EMC7, EMG1, EMILIN1, EMILIN2, EMP1, EMP3, ENGASE, ENTPD1, ENY2, EOMES, EPC1, EPHA2, EPHX1, EPS15, EPS8, EPSTI1, ERG28, ERGIC1, ERGIC3, ERP29, ERRFI1, ESD, ESYT1, ETF1, ETFA, ETFB, ETHE1, ETS1, ETS2, ETV6, EVI2A, EVI5, EVL, EWSR1, EXOSC4, EZR, F10, F13A1, F3, F5, F7, FABP4, FABP5, FABP7, FADS2, FAM107B, FAM174A, FAM20A, FAM20C, FAM234A, FAM32A, FAM43A, FARSB, FASLG, FAU, FBL, FBXL13, FBXO6, FBXW11, FBXW5, FCER1G, FCER2, FCGRT, FCHSD2, FCMR, FCRL1, FCRLA, FDFT1, FDPS, FERMT3, FES, FGD2, FGFR1, FGFR1OP2, FGL2, FGR, FKBP3, FKBP8, FLI1, FLNA, FLNB, FLOT1, FLT3, FMNL1, FMNL2, FN1, FNDC3A, FOS, FOSB, FOSL2, FOXO1, FOXP1, FPR1, FRMD4A, FRMD8, FRRS1, FRYL, FUBP1, FUCA1, FUCA2, FUNDC1, FUNDC2, FUS, FYB1, FYN, G0S2, G3BP1, GAA, GABARAP, GABARAPL1, GABARAPL2, GADD45A, GADD45B, GADD45G, GALK1, GALNT6, GAPT, GARNL3, GAS7, GATA3, GATA6, GATD1, GBA1, GBE1, GCH1, GCNT2, GDA, GDI2, GEM, GGA2, GGH, GGPS1, GHITM, GIMAP1, GIMAP4, GIMAP6, GIMAP8, GIT2, GLB1, GLIPR1, GLIPR2, GLMP, GLO1, GLOD4, GLRX, GLRX3, GLTP, GLUL, GM2A, GMFG, GMIP, GMPR2, GNA13, GNA15, GNAI2, GNAS, GNB1, GNB2, GNB4, GNG10, GNG11, GNG12, GNG2, GNGT2, GNL3, GNS, GORASP2, GPBP1, GPCPD1, GPI, GPR108, GPR137B, GPR162, GPR171, GPR183, GPRC5B, GPSM3, GPX1, GPX4, GRAMD1A, GRAMD2B, GRAP2, GRIA3, GRINA, GRK2, GRK6, GRM8, GRN, GSAP, GSDME, GSN, GSR, GSTO1, GTF2B, GTF2I, GUCA1A, GUSB, GYG1, GZMA, H3-3A, HACD4, HBEGF, HBP1, HCFC1R1, HCK, HCLS1, HCST, HDAC5, HDC, HDGF, HDLBP, HELZ2, HERPUD1, HES1, HES6, HEXA, HEXIM1, HFE, HGSNAT, HIGD1A, HILPDA, HINT1, HIP1R, HIPK2, HIVEP1, HIVEP3, HK3, HLA-DMA, HLA-DOA, HLA-DOB, HLA-DQB2, HLX, HM13, HMG20B, HMGB2, HMGCL, HMGCS1, HMGN1, HMGN2, HMGN3, HMOX1, HMOX2, HNRNPA1, HNRNPA2B1, HNRNPA3, HNRNPAB, HNRNPDL, HNRNPF, HNRNPH1, HNRNPK, HNRNPL, HNRNPM, HNRNPU, HOXA7, HPCAL1, HPRT1, HPSE, HS3ST1, HSBP1, HSD11B1, HSP90AA1, HSP90AB1, HSP90B1, HSPA5, HSPA8, HSPD1, HUWE1, HVCN1, HYOU1, ICAM1, ICAM2, ID2, ID3, IDH1, IDH2, IDH3A, IDH3B, IDI1, IDNK, IER2, IER3, IER5, IFIH1, IFITM10, IFNAR1, IFNAR2, IFNG, IFNGR1, IFRD1, IFT20, IGF1R, IGFBP4, IGSF6, IGSF8, IKBKB, IKZF1, IKZF3, IL10RA, IL12A, IL12RB2, IL16, IL17RA, IL18R1, IL18RAP, IL1A, IL1B, IL1R2, IL1RN, IL21R, IL27RA, IL2RB, IL2RG, IL4R, IL5RA, IL6, IL6ST, IL7R, ILK, IMP3, IMPDH2, INF2, ING1, INPP4B, INPP5D, INSIG1, INTS12, IPCEF1, IQGAP1, IQGAP2, IRAK1, IRF1, IRF2BP2, IRF2BPL, IRF4, IRF5, IRF7, IRF8, IRF9, ISG15, ITGA2, ITGA4, ITGA6, ITGAL, ITGAM, ITGAX, ITGB1, ITGB7, ITK, ITM2A, ITM2B, ITM2C, ITPKB, ITPR1, ITSN1, IVNS1ABP, IZUMO1R, JAK1, JAKMIP1, JMJD1C, JOSD2, JPT1, JTB, JUN, JUNB, JUND, KBTBD11, KCNAB2, KCNN4, KCTD12, KDELR1, KDM5A, KDM7A, KGD4, KHK, KIAA0040, KIAA0513, KIAA1143, KIAA1191, KIF21B, KLF10, KLF13, KLF2, KLF4, KLF6, KLF9, KLHL24, KLHL6, KLK4, KLK8, KLRD1, KLRG1, KLRK1, KMO, KMT2A, KMT2E, KRIT1, KRT80, KRTCAP2, KYNU, LAG3, LAIR1, LAMP1, LAMP2, LAMTOR1, LAMTOR2, LAMTOR4, LANCL1, LAPTM4A, LAPTM5, LARS2, LASP1, LAT, LAT2, LAX1, LBH, LBP, LBR, LCK, LCN2, LCP1, LCP2, LDHA, LDHB, LDLR, LDLRAD3, LEF1, LEPROT, LEPROTL1, LGALS1, LGALS3, LGALS3BP, LGMN, LIF, LIFR, LIMD2, LIPA, LITAF, LLPH, LMAN1, LMAN2, LMAN2L, LMBR1L, LMBRD1, LMNA, LMNB1, LMO4, LNPEP, LPCAT2, LPIN2, LPL, LRCH1, LRG1, LRP1, LRP8, LRPAP1, LRRC25, LRRC8D, LRRFIP1, LRRK1, LRRK2, LSM3, LSM4, LSM5, LSM6, LSM7, LSP1, LST1, LTA4H, LTB, LTBP1, LTF, LUC7L2, LY6D, LY6E, LY86, LYL1, LYN, LYPLA1, LYST, M6PR, MACF1, MAF1, MAFB, MAFF, MAGED1, MAGOH, MAGT1, MALT1, MAN1A1, MAN1B1, MAN1C1, MAN2A1, MAN2A2, MAN2B1, MAN2B2, MANF, MAP4K1, MAP7D1, MAPK13, MAPK3, MAPK6, MAPKAPK2, MAPRE1, MAPRE2, MARCKS, MARCKSL1, MAT2A, MATR3, MAX, MBNL1, MBNL2, MCEE, MCEMP1, MCL1, MCTP2, MCUB, MDH1, MDM2, MDM4, ME2, MECR, MED21, MED28, MED4, MEF2A, MEF2C, METAP2, METRNL, METTL23, METTL9, MFGE8, MFNG, MGRN1, MGST1, MGST2, MGST3, MIA3, MID1IP1, MIDN, MIEN1, MIER1, MIF, MIF4GD, MILR1, MINDY3, MKI67, MKNK1, MLLT3, MLXIPL, MMP25, MMP8, MMP9, MOB3B, MOB4, MORF4L1, MORF4L2, MPC1, MPC2, MPG, MPND, MPP1, MRPL12, MRPL17, MRPL21, MRPL24, MRPL30, MRPL33, MRPL37, MRPL38, MRPL4, MRPL42, MRPL52, MRPL54, MRPL57, MRPS14, MRPS15, MRPS16, MRPS18A, MRPS21, MRPS33, MS4A1, MS4A8, MSL1, MSMO1, MSN, MSR1, MSRA, MSRB1, MT1M, MTA2, MTA3, MTDH, MTPN, MTSS1, MTUS1, MVB12A, MVD, MXD1, MXI1, MYADM, MYBBP1A, MYCBP2, MYCL, MYD88, MYDGF, MYH9, MYL12A, MYL12B, MYL6, MYO1C, MYO1E, MYO1F, MYO1G, MYO5A, MYOF, MZB1, N4BP1, N4BP2L2, N4BP3, NAA38, NAAA, NACA, NADK, NAGA, NAGK, NAGLU, NANS, NAP1L1, NAPSA, NASP, NAV1, NAXE, NBR1, NCEH1, NCF1, NCF2, NCF4, NCR1, NDEL1, NDRG3, NDUFA1, NDUFA11, NDUFA12, NDUFA2, NDUFA5, NDUFA6, NDUFA7, NDUFA8, NDUFAB1, NDUFB10, NDUFB2, NDUFB3, NDUFB4, NDUFB5, NDUFB6, NDUFB7, NDUFB8, NDUFB9, NDUFC1, NDUFC2, NDUFS2, NDUFS3, NDUFS4, NDUFS5, NDUFS7, NDUFS8, NDUFV1, NDUFV2, NDUFV3, NECAP2, NEDD8, NEDD9, NEK6, NET1, NEURL3, NFAM1, NFE2, NFE2L2, NFIC, NFIL3, NFKB2, NFKBIA, NFKBID, NFKBIZ, NHP2, NICOL1, NID1, NINJ1, NIPBL, NKG7, NKTR, NLRP3, NME2, NMT1, NOL7, NOLC1, NONO, NOP10, NOP53, NOP56, NOP58, NOTCH1, NOTCH2, NPC1, NPC2, NPM1, NPM3, NPTN, NR2C2AP, NR4A1, NR4A2, NR4A3, NRARP, NRBP1, NRIP1, NRM, NRP1, NRROS, NSG2, NSMAF, NSMCE1, NSMCE2, NT5C, NT5E, NTMT1, NTPCR, NUB1, NUCB1, NUCB2, NUCLEOLIN, NUDC, NUDT14, NUDT21, NUMA1, NUPR1, NXF1, NXT1, OAS3, OAT, OAZ1, OCEL1, OCIAD1, OGFR, OGFRL1, OLA1, OLR1, ORAI3, OS9, OSBPL3, OSER1, OSM, OST4, OSTC, OSTF1, OTUB1, P2RY10, P2RY14, P4HB, PA2G4, PACSIN1, PADI2, PADI4, PAFAH1B3, PAG1, PAICS, PAIP2, PAPOLA, PAQR5, PARK7, PARP1, PARVB, PAX5, PBX1, PBXIP1, PCBP1, PCBP2, PCMTD1, PCYT1A, PDCD10, PDCD4, PDCD5, PDE2A, PDE4B, PDE7A, PDHB, PDIA3, PDIA4, PDIA6, PDLIM1, PDLIM2, PDLIM4, PDLIM5, PDLIM7, PDZD4, PEA15, PEAK1, PECAM1, PELI1, PELP1, PEPD, PER1, PEX39, PFDN1, PFDN2, PFDN5, PFKFB4, PFKL, PFKP, PFN1, PGAP1, PGD, PGLS, PGLYRP1, PHB1, PHB2, PHF2, PHF5A, PHGDH, PHLDA1, PHOSPHO1, PI16, PIAS1, PICALM, PID1, PIK3AP1, PIK3CD, PIK3IP1, PIK3R1, PIK3R5, PIM1, PIP4K2A, PIP5K1C, PIR, PITPNA, PITPNC1, PKIB, PKIG, PKM, PKP3, PLA2G7, PLAC8, PLAUR, PLBD1, PLCG2, PLCXD2, PLD4, PLEK, PLEKHA2, PLEKHM3, PLEKHO1, PLEKHO2, PLIN2, PLK2, PLK3, PLOD3, PLTP, PLXDC1, PLXDC2, PLXNB2, PMAIP1, PMEPA1, PMF1, PML, PMP22, PMVK, PNCK, PNISR, PNKD, PNKP, PNN, PNRC1, POLD1, POLD4, POLE4, POLR1D, POLR2A, POLR2D, POLR2E, POLR2F, POLR2K, POLR2L, POMP, PON2, POP4, POR, POU2AF1, POU2F2, PPDPF, PPFIA4, PPIB, PPIF, PPP1CA, PPP1R11, PPP1R12A, PPP1R15A, PPP1R18, PPP2R5A, PPP3CA, PPP4R3B, PPP6R1, PPT1, PPT2, PRAM1, PRCP, PRDX1, PRDX2, PRDX3, PRDX4, PRDX5, PREB, PRELID1, PREX1, PRF1, PRG4, PRKACB, PRKAG2, PRKAR1A, PRKCA, PRKCB, PRKCD, PRKCG, PRKCH, PRKCQ, PRKD2, PRMT1, PRMT2IP, PROS1, PRPF40A, PRPF8, PRRC2C, PRTN3, PSAP, PSENEN, PSMA1, PSMA2, PSMA3, PSMA4, PSMA5, PSMA7, PSMB1, PSMB10, PSMB2, PSMB3, PSMB5, PSMB6, PSMB8, PSMB9, PSMC1, PSMC5, PSMD13, PSMD14, PSMD4, PSMD7, PSMD8, PSME1, PSMG4, PSTPIP1, PTAFR, PTBP1, PTBP3, PTCD2, PTDSS1, PTGER4, PTGES3, PTGIS, PTGS1, PTGS2, PTP4A1, PTP4A2, PTP4A3, PTPN1, PTPN18, PTPN2, PTPN22, PTPN6, PTPN7, PTPRC, PTPRCAP, PTPRE, PTPRF, PTPRJ, PTPRO, PTPRS, PTS, PTTG1IP, PUF60, PXK, PXN, PYCARD, PYGL, QDPR, R3HDM4, RAB11A, RAB11FIP1, RAB11FIP5, RAB14, RAB18, RAB1A, RAB1B, RAB20, RAB27A, RAB27B, RAB29, RAB2A, RAB30, RAB31, RAB33B, RAB3D, RAB4B, RAB5C, RAB6A, RAB7A, RAB8B, RABAC1, RABEP2, RABGAP1L, RAC1, RAC2, RACK1, RAI1, RALB, RALGPS2, RAMP1, RAMP3, RAN, RANBP1, RAP1A, RAP1B, RAPGEF6, RARA, RARG, RASA2, RASA3, RASAL3, RASGEF1B, RASGRP1, RASGRP4, RASSF1, RASSF3, RASSF4, RASSF5, RBBP4, RBBP6, RBBP7, RBCK1, RBM25, RBM3, RBM38, RBM39, RBM47, RBM5, RBM7, RBMS1, RBPJ, RBPMS, RBX1, RCAN1, RCSD1, RDH12, REEP3, REEP5, REL, RELL1, REX1BD, REXO2, RFLNB, RFTN1, RGCC, RGS1, RGS10, RGS16, RGS18, RGS2, RGS3, RHBDF2, RHOA, RHOB, RHOC, RHOF, RHOG, RHOH, RILPL2, RIN2, RINL, RIOK3, RIPOR2, RLIM, RMND5A, RMND5B, RNASE4, RNASE6, RND3, RNF114, RNF122, RNF13, RNF138, RNF14, RNF141, RNF144A, RNF149, RNF167, RNF4, RNH1, RNPEP, RNPS1, ROGDI, ROMO1, RP2, RP9, RPA1, RPGRIP1, RPN1, RPN2, RPP25L, RRAD, RRBP1, RRP1, RSAD2, RSBN1L, RSL1D1, RSRC2, RSRP1, RSU1, RTCB, RTF2, RTN4, RTP4, RTRAF, RUBCNL, RUNX1, RUNX2, RUNX3, S100A1, S100A10, S100A11, S100A13, S100A4, S100A6, S100A8, S1PR1, S1PR5, SAMD3, SAMHD1, SAMSN1, SARAF, SARNP, SARS1, SASH3, SAT1, SATB1, SBNO1, SCAMP2, SCAMP3, SCAND1, SCAP, SCARB1, SCARB2, SCIMP, SCML4, SCNN1A, SCP2, SCPEP1, SDC3, SDC4, SDCBP, SDF2, SDF2L1, SDF4, SDHB, SEC11A, SEC11C, SEC13, SEC23B, SEC24D, SEC61A1, SEC61B, SEC61G, SELENOF, SELENOH, SELENOM, SELENON, SELENOP, SELENOS, SELENOT, SELENOW, SELL, SELP, SELPLG, SEM1, SEMA4A, SEMA4D, SEPHS2, SERBP1, SERINC3, SERINC5, SERP1, SERPINB2, SERPINB8, SERPINE1, SERTAD1, SERTAD2, SERTAD3, SESN1, SESN2, SETD7, SETSIP, SF1, SF3B1, SF3B2, SF3B3, SF3B5, SF3B6, SFPQ, SFR1, SGK1, SGMS1, SGMS2, SH2B2, SH2D1A, SH2D2A, SH2D3C, SH3BGR, SH3BGRL, SH3BGRL3, SH3BP5, SH3GLB1, SHISA5, SHTN1, SIDT1, SIGMAR1, SIN3B, SIPA1, SIRT3, SIVA1, SKAP1, SKAP2, SKIL, SLA2, SLAMF6, SLAMF9, SLBP, SLC11A1, SLC15A3, SLC16A3, SLC1A5, SLC22A17, SLC25A1, SLC25A12, SLC25A3, SLC25A4, SLC25A5, SLC27A1, SLC27A4, SLC29A3, SLC2A1, SLC2A6, SLC35B1, SLC35H1, SLC38A1, SLC38A2, SLC39A11, SLC39A7, SLC3A2, SLC40A1, SLC41A2, SLC44A2, SLC46A3, SLC50A1, SLC61A1, SLC66A3, SLC6A6, SLC71A2, SLC7A11, SLC7A5, SLC9A9, SLCO3A1, SLCO4A1, SLK, SLPI, SLTM, SMAD7, SMAP2, SMARCA4, SMARCD2, SMARCE1, SMC4, SMC6, SMDT1, SMIM14, SMIM20, SMIM24, SMIM3, SMIM5, SMOX, SMPDL3A, SMS, SNAP23, SNAP29, SNAPC5, SND1, SNN, SNRNP25, SNRNP40, SNRNP48, SNRNP70, SNRPA1, SNRPB, SNRPD1, SNRPD2, SNRPD3, SNRPE, SNRPF, SNRPG, SNU13, SNW1, SNX10, SNX18, SNX2, SNX20, SNX3, SNX30, SNX5, SNX8, SNX9, SOCS3, SOD2, SON, SORL1, SOX5, SP140, SPCS1, SPCS2, SPI1, SPIB, SPIN1, SPINT2, SPN, SPNS3, SPRY2, SPSB2, SPTAN1, SPTBN1, SPTSSA, SQOR, SQSTM1, SRA1, SREBF2, SRGAP3, SRGN, SRI, SRP14, SRP19, SRP72, SRP9, SRPK1, SRPK3, SRPRA, SRRM1, SRRM2, SRSF10, SRSF11, SRSF3, SRSF5, SRSF7, SSB, SSBP1, SSH2, SSR1, SSR2, SSR3, SSR4, SSRP1, ST13, ST3GAL1, ST3GAL4, ST3GAL5, ST3GAL6, ST6GAL1, ST8SIA4, STAMBPL1, STAP1, STARD3, STARD5, STAT1, STAT2, STAT4, STK17B, STK38, STK38L, STK4, STMN1, STOM, STT3A, STT3B, STX11, STX16, STX7, SUB1, SUMF1, SUMO1, SUN2, SUPT20H, SUPT4H1, SURF4, SUSD3, SVBP, SVIL, SWAP70, SWI5, SYF2, SYK, SYNE1, SYNE2, SYNGR2, SYPL1, SYTL1, SYTL3, SYVN1, TACC1, TACSTD2, TAF1D, TAF7, TAGLN2, TALDO1, TAOK1, TAOK3, TAP2, TAPBP, TARM1, TAX1BP1, TBC1D10C, TBC1D22A, TBC1D8, TBCA, TBX21, TBXAS1, TCEA1, TCEAL9, TCF12, TCF25, TCF4, TCF7, TCIM, TCIRG1, TCN2, TCOF1, TCP1, TCP11L2, TDRP, TECPR1, TECR, TEP1, TESPA1, TEX2, TEX264, TF, TFRC, TGFB1, TGFB2, TGFBI, TGFBR1, TGIF1, THBS1, THEM6, THEMIS, THEMIS2, THRAP3, THY1, TIFA, TIFAB, TIGIT, TIMD4, TIMM10, TIMM13, TIMM17A, TIMM23, TIMP2, TIPARP, TIPRL, TKT, TLE3, TLN1, TLR2, TLR7, TM6SF1, TMA7, TMBIM1, TMBIM4, TMBIM6, TMCC1, TMCC3, TMCO1, TMED10, TMED2, TMED3, TMED5, TMED7, TMED9, TMEM106A, TMEM106C, TMEM109, TMEM115, TMEM123, TMEM141, TMEM147, TMEM14C, TMEM154, TMEM163, TMEM176A, TMEM176B, TMEM181, TMEM205, TMEM219, TMEM221, TMEM229B, TMEM234, TMEM256, TMEM258, TMEM37, TMEM40, TMEM50A, TMEM50B, TMEM51, TMEM59, TMEM63A, TMEM71, TMOD3, TMSB4Y, TNF, TNFAIP2, TNFAIP3, TNFAIP8, TNFRSF13B, TNFRSF13C, TNFRSF18, TNFRSF1A, TNFRSF21, TNFRSF9, TNFSF13, TNFSF9, TNIP3, TNNI2, TNRC6B, TNS1, TNS3, TOB2, TOM1, TOMM20, TOMM7, TOP1, TOP2B, TOR2A, TOX, TP53, TP53I11, TP53I13, TPD52, TPGS1, TPI1, TPM4, TPPP3, TPR, TPST2, TPT1, TRA2A, TRA2B, TRABD, TRAF1, TRAF3IP3, TRAM1, TRAPPC13, TRAPPC2L, TRAPPC4, TRAPPC5, TRAT1, TREM1, TREM2, TRIB1, TRIB2, TRIM11, TRIM25, TRIM26, TRIM47, TRIOBP, TRIT1, TRMT1, TRMT112, TRPM2, TRPS1, TSC22D1, TSC22D3, TSN, TSPAN13, TSPAN31, TSPAN32, TSPAN4, TSPO, TSPYL1, TUBA1B, TUBA1C, TUBA4A, TUBB, TUBB2A, TUBB2B, TUBB4B, TUBB6, TUBGCP5, TXK, TXN, TXN2, TXNDC15, TXNDC17, TXNDC5, TXNIP, TXNRD1, TYROBP, U2AF1, U2AF2, U2SURP, UAP1, UBA52, UBAC2, UBALD2, UBB, UBC, UBE2B, UBE2E1, UBE2F, UBE2G2, UBE2I, UBE2K, UBE2V1, UBE3A, UBE4A, UBL3, UBL7, UBN1, UBXN1, UBXN4, UCP2, UFC1, UFM1, UGCG, UGGT1, UNC119, UNC93B1, UPB1, UQCC2, UQCR10, UQCR11, UQCRB, UQCRC1, UQCRC2, UQCRFS1, UQCRQ, USF1, USP25, USP7, UTRN, UVRAG, VAMP3, VAMP5, VAMP8, VANGL2, VARS1, VASP, VAV1, VCL, VCP, VDAC1, VDAC3, VGLL4, VIM, VKORC1, VMA12, VPREB3, VPS26A, VPS28, VPS37A, VPS37B, VRK3, VSIG4, VSIR, WAC, WASF2, WBP2, WDFY4, WDR1, WDR13, WDR33, WDR83OS, WIPF1, WNK1, WNT2, XBP1, XDH, XRN2, YBX3, YPEL3, YPEL5, YTHDC1, YWHAB, YWHAE, YWHAQ, ZAP70, ZBTB20, ZBTB32, ZBTB35, ZC3H15, ZC3HAV1, ZCCHC24, ZDHHC13, ZDHHC14, ZDHHC20, ZEB2, ZFAND5, ZFP36, ZFP36L1, ZFP36L2, ZGPAT, ZMIZ2, ZMYND8, ZNF385A, ZNF703, ZNF706, ZNHIT1, ZNRF2, ZYX
Column: 12864_2024_11030_MOESM5_ESM.xlsx-Mouse-human

Paper: PMC11613757 (part 7 of 9)
